Paper: PMC3892994
Source: Rummagene, which extracts columns of genes from supplementary tables. Genes are given as human symbols even where the study used another organism, and not in the table's order.

Column: v1.xml-Table_1-Protein
Genes (28): ATP2A2, VDAC3, HMOX2, ESYT2, GNPAT, SCP2, RTN4, MGST3, CYB5B, MTCH2, SLC25A5, PRAF2, VDAC2, TFRC, CKAP4, RPL38, SCAMP3, LPCAT1, REEP5, COMT, MTDH, RTN3, TOMM40, SLC25A4, HSDL1, GPAT4, ACAA1, HACD3
